Paper: PMC11547234
Source: Rummagene, which extracts columns of genes from supplementary tables. Genes are given as human symbols even where the study used another organism, and not in the table's order.

Column: JOA-245-914.nxml-TABLE_2-Child
Genes (8): C3 C4A C9 C7 C6 C12orf57 C5 C2
